Source: Rummagene, which extracts columns of genes from supplementary tables. Genes are given as human symbols even where the study used another organism, and not in the table's order.

Genes (24): ARHGAP35, ARID1A, ARID5B, ATM, ATR, CHD4, CTCF, CTNNB1, FBXW7, FGFR2, KMT2B, KRAS, MTOR, NF1, PIK3CA, PIK3R1, PIK3R2, POLE, PTEN, RICTOR, SPOP, TP53, TSC1, TSC2
Column: v1.xml-Table_3-Unnamed_0

Paper: PMC6179372
